Paper: PMC10229620
Source: Rummagene, which extracts columns of genes from supplementary tables. Genes are given as human symbols even where the study used another organism, and not in the table's order.

Column: 42003_2023_4933_MOESM4_ESM.xlsx-Supplementary_Data_3-Unnamed_9
Caption: We consolidated whole-genome sequence data from newly sequenced animals (n = **1**)  Supplementary Data 1-12
Genes (7): RELCH, RNF152, MC4R, PHLPP1, CDH20, ZNF532, ALPK2

Column: 42003_2023_4933_MOESM4_ESM.xlsx-Supplementary_Data_5-Unnamed_9
Caption: We consolidated whole-genome sequence data from newly sequenced animals (n = **1**)  Supplementary Data 1-12
Genes (7): MACROD2, LAMP5, PLCB4, HAO1, BMP2, PSD3, PAK5
